Paper: PMC9279158 (part 3 of 6)
Source: Rummagene, which extracts columns of genes from supplementary tables. Genes are given as human symbols even where the study used another organism, and not in the table's order.

Column: 41588_2022_1100_MOESM3_ESM.xlsx-Supplementary_Table_6-Kleeman_Stem_cell
Genes (9): ASCL2 BMI1 EPHB2 LGR5 MSI1 NR2E3 OLFM4 TERT TNFRSF19

Column: 41588_2022_1100_MOESM3_ESM.xlsx-Supplementary_Table_6-Kleeman_Proliferative
Genes (9): AXIN2 CCND1 CD44 CDKN1A CDX1 LEF1 MMP7 MYC SOX9

Column: 41588_2022_1100_MOESM3_ESM.xlsx-Supplementary_Table_6-Kleeman_Negative_regulator
Genes (17): APCDD1 AXIN2 CER1 DKK1 DKK2 DKK3 DKK4 FRZB NKD1 NKD2 NOTUM SFRP1 SFRP2 SFRP4 SFRP5 SP5 WIF1

Column: 41588_2022_1100_MOESM3_ESM.xlsx-Supplementary_Table_6-Flier_Wnt
Genes (35): APEX1 ASCL2 BYSL CAD CDT1 CRIPTO CRTAP DKC1 GEMIN5 HEATR1 ID3 IL20RA IMP4 MRPS12 NLE1 NOC3L NXT1 PDCD11 PIGW POLR1H PPIL1 RHEB SF3A2 SLC19A1 SLC7A5 SOX4 SRM TFB2M WDR12 WDR3 WDR77 XPOT YAP1 ZNF593 ZNRF3

Column: 41588_2022_1100_MOESM3_ESM.xlsx-Supplementary_Table_6-Zeller_MYC_TARGETS
Genes (49): AKAP1 APEX1 CAD CCNB1 CCND2 CCT5 CDC25C CEBPZ CKS2 DDX10 DDX18 DDX5 DKC1 E2F1 EIF4B EXOSC8 FOSL1 H2AZ1 ID2 LTA4H METTL1 MSH2 NAP1L1 NME1 NPM1 NRAS NUCLEOLIN NUP155 PA2G4 PCNA PHB1 POLD2 PPAT PPIA PPID PREP PRPS2 PSMB1 PYCR1 SLC25A3 SNRPB SNRPD3 SRM TERT TOP1 TXN UBE2C UCHL1 UXT

Column: 41588_2022_1100_MOESM3_ESM.xlsx-Supplementary_Table_6-CP_MYC_TARGETS
Genes (45): BIRC5 BMI1 CAD CCNB1 CCND2 CDC25A CDCA7 CDK4 CREBBP DDX18 E2F3 EIF2S1 EIF4E FOSL1 GPAM HMGA1 HUWE1 ID2 KAT2A KAT5 LDHA MYC NBN NDUFAF2 NME1 NME2 NPM1 NUCLEOLIN PDCD10 PEG10 PFKM PIM1 PMAIP1 RUVBL1 RUVBL2 SERPINI1 SLC2A1 SNAI1 SUPT3H SUPT7L TAF10 TAF12 TAF4B TAF9 TRRAP

Column: 41588_2022_1100_MOESM3_ESM.xlsx-Supplementary_Table_6-Michels_Wnt_sig
Genes (141): AASS ABCC4 ADAMTS14 ANKRD1 ANOS1 ARID5B ARNT2 ART3 ASF1B ASIC1 ASPM B3GALNT1 BLM BRCA1 BRIP1 BUB1B C18orf54 C5 CA11 CADM1 CALD1 CCDC40 CCL26 CD70 CDC25C CDCA7L CELSR2 CENPF CHAF1B CLSPN CNTLN CNTRL CTSF DIAPH3 DMD EDA2R EFNB3 ESPL1 ETNK2 EVA1C FAM111B FAM131B FANCB FANCG FBLN1 FCGR2A FGD3 FJX1 FOXM1 FOXRED2 FSTL1 FYN GABRP GAS7 GINS1 GPR65 GPSM1 GUCY1A1 HEG1 HELLS HJURP HMGB2 KCNAB2 KIF14 KIF15 KIF20A KIF22 KIF26B KIF2C KIFC1 LOXL3 LRRN4 LRRTM1 MCAM MCM10 MCM7 MEGF6 MKI67 MMS22L MTURN MYBL1 NANOS1 NAV2 NDC80 NFATC2 NLE1 NUF2 NUSAP1 OBSL1 PHLDB2 PIMREG PLEKHB1 PLK4 POLA1 PRIM1 PRKCG PRR11 PSRC1 PTCHD4 PTPRD RANBP17 RASGRF1 RASSF5 REEP2 RETNLB RGCC RIBC2 RTKN2 RUNX2 SCARA3 SCN8A SERPINF1 SERTAD4 SKA3 SLC2A3 SLC38A5 SLC7A2 SLITRK6 SMO SMOC1 SPEF2 SPNS3 SRGAP2 STMN1 SV2B SYNPR TACC3 TCF4 TGFBI TGIF2 TMEM132A TMEM71 TOP2A TP73 TRIP13 TTK TYMS VGLL1 WDHD1 YPEL1 ZNF496

Column: 41588_2022_1100_MOESM3_ESM.xlsx-Supplementary_Table_6-Michels_APC-KO_sig
Genes (100): A1CF ADAM19 ADAMTS9 ADAMTSL2 ADH1C AIFM3 AKAP7 APBA1 AQP2 ARG2 ATOH8 AXDND1 BICC1 BMX CA8 CALCA CCDC183 CDKN1C CHGA CHN2 CKB CPXM2 CRYM DACT1 DAPK2 DCLK2 DISP2 DPEP1 EFEMP2 FAM234A FCGBP FRMD3 FYB1 GPER1 GPR15LG HAS2 HCK HR HSD11B2 HSD3B1 ID1 ID3 ID4 ILDR2 IRX2 ITLN1 KAZALD1 KIAA0319 LCN15 MAN1A1 MT1E MTMR11 NCAM1 NDRG2 NELL1 OPRD1 OR51E1 PCYT1B PDIA2 PGM5 PLA2G2E PLA2G4A PLA2G4D PMFBP1 POU2AF2 POU2AF3 PPFIA4 PPP1R3C PTCHD1 PTGDR PTPRO RAI2 RET RGS11 RGS13 SAMD11 SELENBP1 SH2D6 SH3TC1 SHISA6 SLC18A1 SLC38A11 SLC39A5 SLC6A3 SLC9A3 SMAD7 ST18 ST6GAL2 STUM SULT2B1 SVOPL TERT TPH1 TSPAN7 VAV3 VEGFA VWA5B2 WNT6 YBX2 ZG16

Column: 41588_2022_1100_MOESM3_ESM.xlsx-Supplementary_Table_6-Michels_Wnt-Protein
Genes (38): ACOT13 AP4B1 ATG3 CD44 CDKN2AIP COQ6 COQ8A COX6C CTSH DDX20 DNMT1 DSC1 EARS2 EIF2D FEN1 HSPA14 IQGAP3 KCNN4 LPCAT1 MEPCE MLH1 MPG MRPL19 MRPL45 MRPS31 NCAPG NIPSNAP3A PATJ PDCD5 PDP1 PM20D2 PPWD1 PRPF4 RRM2 SPG11 TFAM UHRF1 UTP25

Column: 41588_2022_1100_MOESM3_ESM.xlsx-Supplementary_Table_6-Michels_APC-KO_Protein
Genes (167): ACOT11 ACSL5 ADH1A ADNP AFTPH AKAP8 AKR1B10 ALDH1A1 ALYREF APAF1 ARIH1 BRAT1 BRIX1 C2CD5 CA9 CBX3 CCAR2 CCDC51 CD109 CDK13 CEBPZ CEMIP CES2 CHD7 CHDH CHERP CIC CLMN CLPX CRAT CTDP1 CTNNBL1 DDX46 DHFR DHX30 DIAPH2 DIP2B DPP4 EIF2B1 ENPP3 EPHB2 EPS15 ERC1 F11R FAM234A FHOD1 GALT GLB1L2 GLMN GMIP GNA13 GOLIM4 GPA33 GTF2I HDGFL2 HMGCS2 HSPBP1 IDH2 KIAA1671 LPCAT2 LRP1 LRWD1 LSM6 LYAR LYPLA2 MAGT1 MAL2 MAP2K6 MCMBP MED17 MICAL1 MORC3 MSH3 NAA10 NBN NCOR2 NEO1 NOL9 NUP37 NUP50 NUP54 NUP85 OGA OPLAH P4HA1 PAIP1 PAN2 PARN PAXX PCF11 PEX1 PFKFB2 PHKA2 PIGT PLA2G4A PLXNA2 POLR2B POLRMT PPFIBP2 PPIP5K2 PRP4K PRUNE2 PRXL2A PTRHD1 PYCR3 RAPGEF6 RBMX REPIN1 RFC2 RFC3 RFX1 RNF40 RPA2 RPRD2 SARNP SART3 SCAP SCD SCO1 SEL1L3 SELENOH SF3B2 SFSWAP SH3D19 SHPK SLC16A1 SLC4A7 SMARCA5 SMARCAD1 SMC3 SNTB1 SNU13 SORL1 SRC STARD10 STK11IP SURF1 SYNRG TAF4 TBC1D23 TBC1D8B TCOF1 THOC6 TMX2 TP53BP1 TRAPPC11 TRAPPC9 TRIM24 TRIM26 TRIM47 TRPM4 TSPO UNG UROD USP25 USP34 USP48 USP7 VPS13C VPS13D WAPL WASHC4 WASL WDR11 WDR44 XRCC1 ZFR

Column: 41588_2022_1100_MOESM3_ESM.xlsx-Supplementary_Table_7-KEGG_TGFB
Genes (85): ACVR1 ACVR1C ACVR2A ACVR2B ACVRL1 AMH AMHR2 BMP2 BMP4 BMP5 BMP6 BMP7 BMP8A BMP8B BMPR1A BMPR1B BMPR2 CDKN2B CHRD COMP CREBBP CUL1 DCN E2F4 E2F5 EP300 FST GDF5 GDF6 GDF7 ID1 ID2 ID3 ID4 IFNG INHBA INHBB INHBC INHBE LEFTY1 LEFTY2 LTBP1 MAPK1 MAPK3 MYC NODAL NOG PITX2 PPP2CA PPP2CB PPP2R1A PPP2R1B RBL1 RBL2 RBX1 RHOA ROCK1 ROCK2 RPS6KB1 RPS6KB2 SKP1 SMAD1 SMAD2 SMAD3 SMAD4 SMAD5 SMAD6 SMAD7 SMAD9 SMURF1 SMURF2 SP1 TFDP1 TGFB1 TGFB2 TGFB3 TGFBR1 TGFBR2 THBS1 THBS2 THBS3 THBS4 TNF ZFYVE16 ZFYVE9

Column: 41588_2022_1100_MOESM3_ESM.xlsx-Supplementary_Table_7-Melo_TGFB_CORE_GENES
Genes (8): SMAD2 SMAD3 SMAD4 TGFB1 TGFB2 TGFB3 TGFBR1 TGFBR2

Column: 41588_2022_1100_MOESM3_ESM.xlsx-Supplementary_Table_7-Guinney_TGFB_1
Genes (28): ANGPTL4 ARL4C ATP13A3 CITED2 DLC1 EGR2 FSTL3 GADD45B IL21R JUNB LIF LIMK2 NEDD9 NOX4 PDLIM4 PMEPA1 PRDM1 RBMS1 RUNX1 SERPINE1 SLC2A3 SPSB1 TNS1 TRIB1 TSKU UGCG VDR VMP1

Column: 41588_2022_1100_MOESM3_ESM.xlsx-Supplementary_Table_7-Guinney_TGFB_2
Genes (88): ACTN1 ADAM12 ALDH3B1 ANXA2 APOBEC3F B4GALT1 BCL3 CAPG CAPNS1 CAPZB CNOT12 COL15A1 COL6A1 COL6A2 CSF1 CTSB CTSD CYBA DGKA ECE1 ECM1 EHD2 ELOVL1 EMP3 ENG FHOD1 FLII FMNL1 FOSL2 FURIN GALNT5 GM2A GMPPA HSD3B7 ICAM1 IGFBP4 IQGAP1 ITGA3 ITGA5 KDELR1 LGALS1 LGALS3BP LHFPL2 LIF LMNA LOXL2 LRP10 MAN2B1 MAP2K3 MAPKAPK2 MGAT1 MICB MMP14 MOV10 MYH9 MYO1E NAGA NFKB2 NR1H2 P4HB PDLIM7 PFN1 PIK3CD PNPLA2 POFUT2 POLD4 PTPN18 RAC2 RELB RIN3 RRAS S100A11 SDC1 SH3BGRL3 SHB SLC16A3 SLC25A1 SLC43A3 STK10 TCIRG1 TIMP1 TLN1 TRADD TRIP10 TRPV2 UNC93B1 VCL ZYX

Column: 41588_2022_1100_MOESM3_ESM.xlsx-Supplementary_Table_7-Harmonizome_TGF_beta_signalling
Genes (87): ACVR1 ACVR1B ACVR1C ACVR2A ACVR2B ACVRL1 AMHR2 ATF2 BAMBI BMP1 BMP10 BMP15 BMP2 BMP3 BMP4 BMP5 BMP6 BMP7 BMP8A BMP8B BMPR1A BMPR1B BMPR2 CITED1 CITED2 CREBBP DCP1B EP300 FKBP1A FOSL1 FOXH1 GDF1 GDF10 GDF11 GDF15 GDF2 GDF3 GDF5 GDF6 GDF7 GDF9 GDNF HRAS INHBA INHBB INHBC INHBE JUN JUNB JUND LEFTY1 LEFTY2 MAP3K7 MAP3K7CL MAPK1 MAPK10 MAPK11 MAPK12 MAPK13 MAPK14 MAPK3 MAPK8 MAPK9 MSTN NODAL NRAS RRAS SKI SKIL SMAD1 SMAD2 SMAD3 SMAD4 SMAD6 SMAD7 SMAD9 SMURF1 SMURF2 SNIP1 TAB1 TGFB2 TGFB3 TGFBR1 TGFBR2 TLL1 TLL2 ZFYVE9

Column: 41588_2022_1100_MOESM3_ESM.xlsx-Supplementary_Table_7-Leach_TGFB
Genes (166): ANGPTL4 ANKRD44 ANOS1 ANXA8 APBB2 ARHGEF3 ARHGEF40 AUTS2 BHLHE40 BPGM C3orf52 CACHD1 CALB2 CALD1 CAVIN4 CCN2 CDH6 CDKN2B CEMIP2 CHST11 CILP CLDN14 CLDN4 CNNM4 CNTN1 COL10A1 COL27A1 DAAM1 DACT1 DDX10 DHRS2 DLX2 DNAJB5 DNAJC18 DOCK10 E2F7 EDN1 EFNB2 EGR2 EPHA4 ERN1 ESM1 ETV6 F2RL1 FBXO32 FGF1 FGF18 FLT1 FN1 FNIP2 FOXP1 FRMD4A FUT4 GADD45B GAS1 GOPC GPR161 GPR183 GRB14 GZMK HAS2 HBEGF HEY1 HIC1 HIVEP2 HS3ST3B1 IFIH1 IGFBP3 IL11 IL6 INHBA JARID2 JUNB KANK4 KDM6B KDM7A KIAA1755 KIF26B KLF7 LIF LMCD1 LMO4 LRRC8C MBOAT2 MEDAG MEGF9 MEOX1 MEX3B MSC MSX2 MTSS1 NEDD9 NET1 NGF NKX3-1 NOX4 NREP NUAK1 ODAPH OSGIN2 PALLD PCDH9 PDGFC PDLIM4 PDPN PELI1 PGBD5 PGM2L1 PIK3CD PKNOX2 PLAUR PLCE1 PLEK2 PMEPA1 PODXL PPP1R14C PRDM1 PRR5L PRR9 PTGS2 PTHLH RAB30 RASD1 RASGRP3 RASL12 RHOU RNF150 RYBP S1PR5 SDC1 SEMA7A SERPINE1 SETBP1 SKIL SLC19A2 SLC35F2 SLC35F3 SLC46A3 SMAD7 SNAI1 SNCAIP SNX30 SORBS2 SOX4 SOX6 SPSB1 STEAP2 STK17B STK38L SYNE1 TAGLN3 TBX3 TGFB2 TIMP3 TNC TNFAIP6 TRIB1 TSHZ3 TSPAN2 TUFT1 VEGFA VEPH1 WNT2 WNT9A YIPF5 ZNF365

Column: 41588_2022_1100_MOESM3_ESM.xlsx-Supplementary_Table_7-Li_TGFB3_pathway
Genes (16): ASPM BARD1 BHLHE40 BIRC5 CDC42SE1 CENPF CKS2 EPHB2 ITGA2 LAMC2 PLAUR PMEPA1 TGIF1 TIMP1 VEGFA VEGFB

Column: 41588_2022_1100_MOESM3_ESM.xlsx-Supplementary_Table_7-Calon_F-TBRS
Genes (163): ANGPTL4 ANOS1 APBB2 ARHGEF3 ARHGEF40 AUTS2 BHLHE40 BPGM C3orf52 CACHD1 CALB2 CALD1 CAVIN4 CCN2 CDH6 CDKN2B CEMIP2 CHST11 CILP CLDN14 CLDN4 CNNM4 CNTN1 COL10A1 COL27A1 DAAM1 DACT1 DDX10 DHRS2 DLX2 DNAJB5 DNAJC18 DOCK10 E2F7 EDN1 EFNB2 EGR2 ELMOD1 EPHA4 ESM1 ETV6 F2RL1 FBXO32 FGF1 FGF18 FLT1 FN1 FNIP2 FOXP1 FRMD4A FUT4 GADD45B GAS1 GOPC GPR161 GPR183 GRB14 GZMK HAS2 HBEGF HEY1 HIC1 HIVEP2 HS3ST3B1 IFIH1 IGFBP3 IL11 IL6 INHBA ITGB6 JARID2 JUNB KANK4 KDM6B KDM7A KIAA1755 KLF7 LIF LMCD1 LMO4 LRRC8C MBOAT2 MEDAG MEGF9 MEOX1 MEX3B MSC MSX2 MTSS1 NEDD9 NET1 NGF NKX3-1 NOX4 NREP NUAK1 ODAPH OSGIN2 PALLD PCDH9 PDGFC PDLIM4 PDPN PELI1 PGBD5 PGM2L1 PIK3CD PKNOX2 PLAUR PLCE1 PLEK2 PMEPA1 PODXL PPP1R14C PRDM1 PRR5L PRR9 PTGS2 PTHLH RASD1 RASGRP3 RASL12 RHOU RYBP S1PR5 SDC1 SEMA7A SERPINE1 SETBP1 SKIL SLC19A2 SLC35F2 SLC35F3 SLC46A3 SMAD7 SNAI1 SNCAIP SNX30 SORBS2 SOX4 SOX6 SPSB1 STEAP2 STK17B STK38L SYNE1 TAGLN3 TBX3 TGFB2 TIMP3 TNC TNFAIP6 TRIB1 TSHZ3 TSPAN2 TUFT1 VEGFA VEPH1 VMP1 WNT2 WNT9A YIPF5 ZNF365

Column: 41588_2022_1100_MOESM3_ESM.xlsx-Supplementary_Table_7-Calon_T-TBRS
Genes (76): ABCC4 ABHD2 ADO AHCYL2 ALOX5AP ANXA5 APOBEC3G APOD AQP3 ATP1B1 ATXN1 BMP1 CCR4 CD83 CD96 CDYL CLIC4 CRIP1 CSGALNACT1 CST6 CXCL13 DCLRE1C DIXDC1 EEIG1 EGR2 EVI2A FBXO11 GEM GPR35 HLF IL1RN IL7R IL9 INPP5F ITGAE ITGAV JUN KCNK1 KLF10 KLF7 LDLRAD4 LMCD1 LRBA LRIG1 MAP4 MB MXRA7 MYH6 NMB NPTX1 NR4A3 PIK3IP1 PKIA PLAU PLPP1 PPARG PRKCD RAB31 RASGRP3 RBPJ RGS16 RIMS3 S100PBP SERPINE1 SLC1A4 SLC5A3 SOX4 SYNJ2 TFEB TIAM1 TIMP1 TMOD1 TNFSF4 TSPAN13 ZBTB18 ZNF365

Column: 41588_2022_1100_MOESM3_ESM.xlsx-Supplementary_Table_7-Calon_M-TBRS
Genes (1107): A2ML1 ABCC3 ABCD1 ABCG1 ABCG2 ABHD2 ABHD5 ABHD8 ABLIM3 ABTB3 ACADVL ACER3 ACKR3 ACTN1 ACVR1B ADAM12 ADAM17 ADAMTS18 ADAMTS19 ADAMTS2 ADARB1 ADCY2 ADGRA3 ADGRF1 ADM AGAP3 AGMAT AGPAT2 AGRP AHNAK2 AICDA AK1 AK7 AKR1C1 AKR1C2 AKR1C3 ALDH1A1 ALDH2 ALDOB ALK ALOX5 ALOX5AP ALX4 AMBRA1 AMIGO2 AMPH ANG ANGPT2 ANK1 ANKRD29 ANO4 ANOS1 APBB1IP APBB2 APCDD1 APOA2 APOBR APOC1 APOC2 APOC4 APOE APOL6 AQP11 AQP3 AQP9 AREG AREL1 ARFGEF2 ARFGEF3 ARHGAP11A ARHGEF19 ARID3B ARID5B ARL4A ARL5A ARL9 ARMC8 ARPP21 ASB15 ASF1B ASGR1 ASIP ASRGL1 ATOH8 ATP10A ATP11B ATP13A3 ATP23 ATP2B2 ATP6V0A2 ATP8B1 ATP9A ATP9B AXL AZI2 B3GALNT1 B3GNT5 B3GNT7 BACH2 BCAS4 BCL2L2 BEAN1 BEST1 BHLHE40 BIN2 BLID BLM BLMH BLOC1S2 BMX BNC2 BOLL BPY2 BRD10 BRSK1 BSND BTBD19 BTC BTG1 BTNL8 BUB1 C10orf95 C15orf62 C3 CACNA1E CACNA1G CACNA2D1 CADM1 CADM2 CADM4 CALHM3 CAMK2N1 CAMK4 CAMP CAMSAP3 CAPN5 CAPN9 CARD11 CARNS1 CASZ1 CCDC125 CCDC157 CCDC177 CCDC40 CCDC63 CCDC68 CCDC88A CCDC9B CCL7 CCNA1 CCR7 CD109 CD151 CD1D CD300LF CD58 CDC25A CDH1 CDH23 CDK1 CDK14 CDK3 CDK5RAP2 CDKN1A CDKN1C CDS1 CEACAM21 CEACAM7 CEBPA CELF6 CELSR2 CENPA CEP170 CEP57L1 CEP89 CES1 CFAP157 CFAP44 CHD3 CHD9 CHDH CHERP CHGB CILK1 CIT CKLF CLCN4 CLDN11 CLDN12 CLDN23 CLDN6 CLDND2 CLEC5A CLIP3 CLP1 CLPS CLVS1 CMTM1 CNBD1 CNIH4 CNKSR3 CNR1 CNTN5 CNTNAP2 CNTNAP3 CNTNAP3B COL22A1 COL8A2 COQ2 COX15 COXFA4L3 CPD CPE CPEB3 CRMP1 CRTAC1 CRX CSN1S1 CST6 CXCL14 CXCR4 CXCR6 CXXC4 CYB5A CYGB CYLD CYP19A1 CYP27A1 CYP2F1 CYP2W1 CYTH3 DAB2IP DAPK1 DBF4B DCLK1 DCSTAMP DCUN1D3 DDA1 DDHD1 DDX28 DDX3X DDX52 DEFB124 DENND1B DENND3 DENND5B DENR DEUP1 DGAT2 DGCR6L DHDH DHX58 DIO3 DIRAS2 DISP1 DIXDC1 DKK1 DLC1 DMD DNAAF11 DNAAF4 DNAJC6 DNAL1 DNASE1 DNASE2 DNM3 DNMT3B DOCK4 DOCK9 DPH3 DPP4 DPY19L1 DPYSL3 DRC9 DSTN DUSP1 DUSP16 DYNC1H1 EBF1 ECE1 ECRG4 EDN3 EDNRB EFCAB5 EHD2 EHF ELK3 ELL2 ELOA2 EMC3 EML4 EN1 ENG ENO2 ENO3 ENOPH1 EPAS1 EPB41 EPB41L5 ERBB3 ERGIC1 ERLIN1 ERMP1 ERN2 ERRFI1 ESR1 ESR2 EVX1 EWSR1 EYA2 FABP6 FADS3 FAM110B FAM178B FAM241B FAM89A FANCC FANCI FARP1 FBLN5 FBP1 FBXL17 FBXO32 FBXO9 FCGR3B FCRL1 FDX1 FFAR1 FGD6 FGF18 FGF7 FGFRL1 FHAD1 FHL3 FKBP15 FKBP1B FKRP FLCN FLRT2 FMNL2 FMNL3 FNBP1L FNDC3B FNDC5 FOS FOXD4 FOXG1 FOXQ1 FPR1 FPR3 FRY FST FSTL5 FTCD FURIN FZD10 FZD4 FZD7 G0S2 GABARAPL1 GABRA1 GAD2 GADD45B GAL3ST4 GALNT2 GAPT GARIN1A GARIN3 GAS2L1 GATA4 GBP6 GCG GCHFR GCSAML GDF5 GGT7 GH1 GKAP1 GLCCI1 GLDN GLI3 GLRX GLTPD2 GLUL GNA14 GNB4 GNG11 GNRHR GOLT1A GON7 GPC1 GPCPD1 GPD1 GPD2 GPR157 GPR25 GPR26 GPR34 GPR37 GPR84 GPRIN3 GPX3 GPX7 GRAMD1B GRAMD4 GRAP2 GRB10 GSN GUCA1A GULP1 HAL HAMP HAPLN1 HBEGF HCFC1R1 HDGFL3 HEATR9 HECW1 HES1 HIPK2 HIVEP3 HMGB3 HNF4A HOXA3 HOXB8 HOXC10 HP HPGD HPS4 HRG HRK HS3ST5 HS6ST3 HSD11B2 HSPG2 HTRA1 HTRA4 ICOSLG ID1 ID2 ID3 IER5L IFIT2 IFIT3 IFNLR1 IGF2BP1 IGFBP4 IL17RB IL18BP IL18R1 IL18RAP IL1A IL1B IL1R2 IL1RAP IL27RA IL33R IL3RA IL4 IL40 IL7R INAVA IQCF3 IQCH IQGAP3 IRS1 ISM1 ITGA2 ITGA5 ITGA9 ITGAV ITGB1BP1 ITGB3 ITPRID1 JADE1 JAG1 JHY JPT1 KANK4 KCNA2 KCNA3 KCNC3 KCNH3 KCNIP2 KCNIP4 KCNJ8 KCNK10 KCNK13 KCP KIAA1217 KIF23 KL KLF10 KLF12 KLF14 KLF15 KLHL11 KLHL23 KLHL29 KLHL6 KLK2 KRT13 KRT222 KRT38 KRT7 KRTAP11-1 L3MBTL4 LAIR1 LAMC1 LAPTM5 LARGE1 LARP6 LCK LDB2 LDLRAD3 LFNG LHFPL2 LHX6 LIMS1 LIPG LIPJ LMTK3 LMX1A LONRF3 LPAR3 LRATD1 LRATD2 LRPAP1 LRRC1 LRRC27 LRRC32 LRRC43 LSR LTA4H LTB LTB4R LTBR LYNX1 LYPD6 LYSET MAB21L1 MACROH2A2 MAEA MAMLD1 MAN2A2 MAOA MAP1LC3A MAP3K2 MAP3K7CL MAP4K2 MAP9 MAPK13 MAPK8 MAPK8IP3 MAPKAP1 MAPKAPK2 MASP1 MAST3 MBD4 MBD6 MBNL1 MBOAT7 MCEMP1 MCOLN3 MCRIP2 MDFIC MEF2A MELTF MERTK MET MEX3C MEX3D MFAP3L MFGE8 MGST1 MIA2 MIA3 MID2 MINK1 MLIP MLPH MME MMP14 MMP19 MMP2 MMP7 MMP8 MNDA MOAP1 MPP7 MRC2 MRE11 MRO MRPS12 MS4A12 MSR1 MSRA MSTN MTHFD1L MTMR11 MTMR3 MTUS1 MXD1 MYADM MYH10 MYH8 MYO6 MYOZ1 MYOZ2 MYOZ3 N4BP2L1 N4BP2L2 NAV1 NCEH1 NCOR2 NCR3 NDP NDUFAF5 NEB NEDD9 NEK11 NEK6 NIFK NKD1 NKG7 NKTR NLRC4 NLRP12 NMB NMBR NOP53 NOS3 NPAS1 NPR1 NPR3 NPTXR NR4A2 NR4A3 NRK NSFL1C NSUN7 NT5DC4 NTRK2 NUDT22 NUP62CL NUPR1 NUSAP1 OBSL1 OCIAD2 ODAD1 OGFOD1 OLFML2B OLFML3 OLIG2 OLR1 OOSP2 OPALIN OR10D3 OR10H3 OR1J4 OR4D2 OR51E1 ORAI2 OSM P2RY11 P4HA2 PACSIN3 PALD1 PALM2AKAP2 PAPLN PAPOLB PAQR5 PARD3B PARP10 PARPBP PARVA PATJ PCBP3 PCDHB2 PCED1B PCMTD1 PCNX1 PCOLCE2 PDCD1 PDE1B PDE4B PDE4DIP PDK4 PDLIM4 PDLIM7 PDPN PDXK PECAM1 PEX14 PEX2 PGLYRP2 PGP PHACTR1 PHC2 PHGDH PHLDA1 PHTF1 PHYHD1 PKD1L2 PKD2L1 PKHD1L1 PKIA PLAAT3 PLAUR PLCG1 PLEKHA5 PLEKHA7 PLOD2 PLXDC2 PM20D2 PMEPA1 PNKD PNPLA3 PNPLA7 POPDC3 POSTN POU2AF3 POU3F1 PPARD PPIF PPIH PPM1H PPOX PPP2R2C PRAM1 PRDM14 PRIM2 PRLR PROC PRPF40B PRR15 PRRG4 PRSS21 PRSS8 PRY PSEN1 PSEN2 PSG7 PSME4 PSPH PTGDR PTGER3 PTH2R PTK2B PTPDC1 PTPN22 PTPRD PTPRM PTPRZ1 PTTG1 PXN PYROXD1 QPCT RAB23 RAB3B RABGAP1L RAI14 RALA RALGPS2 RAPGEF3 RASGEF1B RASSF8 RBP4 RDH12 REPS2 RFFL RGL3 RGS1 RGS12 RGS16 RGS6 RGS8 RHEB RHOB RHOBTB2 RHOH RIF1 RIN3 RIPOR3 RIT2 RMC1 RMDN3 RNASE4 RNASEH2B RNF166 RNF17 RNF183 RNF213 RNF6 RNFT1 ROCK1 RP1L1 RRAD RREB1 RSPO2 RUNX1 RUNX1T1 RUNX2 RWDD2A S100A11 S100A2 S100A8 SAE1 SAMD11 SAMD14 SARDH SBNO1 SCCPDH SCD SCGN SCML4 SDC1 SDCCAG8 SDS SDSL SEC22C SEMA3C SEMA4B SEMA6A SEMA6B SEMA7A SERHL2 SERINC2 SERPINA1 SERPINB11 SERPINE1 SGCB SH2D1B SH2D3C SH2D4A SH3BP4 SH3GL2 SH3RF3 SIGLEC8 SIM1 SKI SKIL SLC10A2 SLC11A1 SLC16A10 SLC16A3 SLC16A6 SLC16A8 SLC1A2 SLC22A15 SLC22A4 SLC22A5 SLC23A3 SLC24A1 SLC24A2 SLC25A30 SLC25A35 SLC25A37 SLC27A2 SLC29A1 SLC31A1 SLC31A2 SLC34A1 SLC35D1 SLC35D2 SLC35F1 SLC35F4 SLC36A4 SLC39A12 SLC41A1 SLC43A3 SLC44A2 SLC44A5 SLC45A3 SLC46A2 SLC4A11 SLC5A12 SLC5A7 SLC68A1 SLC6A12 SLC6A15 SLC6A4 SLC6A8 SLC7A1 SLC8A1 SLC9A5 SLCO2B1 SLFN5 SLIT3 SMAD6 SMAD7 SMCO4 SMIM21 SMIM3 SMURF1 SMURF2 SNAI3 SNTB1 SNX10 SNX7 SOAT1 SOCS6 SORL1 SOX1 SOX11 SOX18 SOX4 SOX6 SP100 SPACA9 SPAG1 SPAM1 SPATA12 SPATA2 SPATA6L SPATS2L SPDEF SPHK1 SPINK5 SPINT1 SPIRE2 SPOCD1 SPP1 SPRING1 SPRY1 SPTBN1 SRARP SRRM3 SS18 SSH2 ST14 ST18 ST3GAL6 ST8SIA1 ST8SIA2 STEAP3 STOM STOX1 STOX2 STRBP STRIP2 STX6 SUCLG1 SULF1 SV2B SVEP1 SYDE1 SYNPR SYT14 SYT2 SYT5 SYTL1 SYTL3 TACC2 TAGAP TANC1 TANC2 TAS2R4 TASP1 TBC1D10C TBC1D16 TBC1D2 TBC1D8 TCEAL3 TCEAL9 TCF21 TCTN2 TDRD9 TENT5C TES TEX14 TFAP2B TFAP2C TFCP2L1 TFEB TFR2 TGFBR1 TGIF1 TGM2 TGM4 TGM5 THBS1 THBS3 THEM6 TIAL1 TIAM2 TLE3 TLR3 TLR7 TLX3 TM6SF1 TMCC3 TMED5 TMEM144 TMEM163 TMEM185A TMEM207 TMEM223 TMEM234 TMEM38B TMEM51 TMEM52B TMEM54 TMTC1 TNFRSF10D TNFRSF12A TNFSF13 TNFSF14 TNNT2 TNS1 TNXB TONSL TOP2A TOPORS TP53I11 TP53INP2 TP63 TPD52 TPD52L1 TPM1 TPMT TPSAB1 TPSB2 TPST1 TRA2A TRAF3IP2 TRAIP TREM1 TRIM2 TRIM36 TRIM50 TRIM55 TRIM58 TRIM62 TRIO TRMT1 TRNP1 TRPM3 TSKU TSPAN13 TSPAN17 TSPAN2 TSPAN3 TSPAN5 TTC12 TTC6 TTC7A TUBE1 TYRO3 UBE2E1 UBQLNL UBXN2B ULBP2 UNC13C UNC5B UNC5C UNC80 UPP1 USP22 USP46 USP53 UTRN UTY VASH1 VCAN VDR VEGFA VPS45 VRK3 VSIG1 VSIG10L VWF WDHD1 WHRN WIPI1 WLS WNT4 WNT5A WRNIP1 XPO1 XYLT1 YPEL2 ZAN ZBTB16 ZC2HC1A ZC3H12B ZEB1 ZFP36L1 ZFP41 ZFYVE19 ZNF124 ZNF281 ZNF451 ZNF527 ZNF532 ZNF540 ZNF549 ZNF552 ZNF555 ZNF589 ZNF608 ZNF618 ZNF627 ZNF687 ZNF79 ZNF800 ZNF81

Column: 41588_2022_1100_MOESM3_ESM.xlsx-Supplementary_Table_7-Calon_E-TBRS
Genes (830): AASDHPPT ABCA1 ABCB1 ABCC1 ABCF2 ABI1 ACBD3 ACLY ACOT7 ACTR2 ACVR1 ADAM10 ADD1 ADD3 ADGRG1 ADH5 AGA AGFG1 AGPS AIDA AKAP13 AKIRIN1 AKT3 ALCAM ALG13 AMD1 ANAPC5 ANGPT2 ANKFY1 ANKRD12 ANP32A ANTXR1 ANXA3 ANXA4 AOX1 AP1S1 AP2B1 APBA1 APBB2 API5 APLP2 APPL2 ARF1 ARF3 ARF4 ARF6 ARFGEF1 ARFIP1 ARHGAP35 ARHGDIA ARL4C ARL6IP5 ARPP19 ASAP1 ASF1A ASNS ASPH ATG5 ATP13A3 ATP1B1 ATP2B1 ATP2B4 ATP6AP2 ATP6V1A ATP6V1C1 ATP6V1G1 AZIN1 B3GNT2 B4GALT1 BACH1 BAG2 BCAP29 BCAT1 BCL2L1 BCLAF1 BEX4 BGN BICD2 BLTP1 BMAL1 BMPR2 BNIP3L BRCC3 BSG BUB3 C3orf52 C6orf62 CALCRL CALD1 CALM1 CALR CALU CAMSAP2 CANX CAPN7 CAPRIN1 CAVIN1 CAVIN2 CBFB CBS CCDC6 CCDC88A CCL2 CCNA1 CCND2 CCNG2 CCPG1 CCT2 CD164 CD44 CD46 CD58 CDC27 CDC42BPA CDC5L CDC73 CDH2 CDK17 CDV3 CDYL CEACAM1 CELF2 CEP170 CFLAR CHD4 CHMP1B CHMP2B CLCN3 CLDN1 CLDN11 CLDND1 CLIC4 CLINT1 CLIP1 CLN5 CLPTM1 COL4A2 COL5A2 COL8A1 COMMD10 COMT COPA CPD CPNE3 CREB1 CREBL2 CREG1 CRK CSNK1A1 CSNK2A1 CSTF2T CTH CTSS CXCL8 CYB5B CYB5R4 CYP20A1 CYP51A1 DAB2 DAPK3 DAZAP2 DCAF7 DCBLD2 DCLRE1C DCTD DCTN4 DDA1 DDX18 DDX3X DEDD DEGS1 DESI2 DGKA DHX9 DIAPH1 DIMT1 DKK1 DLAT DLG1 DMD DNAJB4 DNAJC10 DNASE2 DOCK9 DPYSL3 DSTYK DUSP3 ECE1 EDC3 EDEM3 EFCAB14 EID1 EIF1AX EIF3A EIF4E EIF4G1 EIF5A ELF1 ELK3 ELL2 ELP3 EMCN EML4 EMP1 ENC1 ENG ENO1 EPAS1 EPB41L2 EPB41L3 EPB41L5 EPHB2 EPRS1 ERC1 ERLIN1 ESF1 ETS1 EXOC5 EXTL3 EZR F2R F2RL1 FADS3 FAIM FAM120A FAP FAS FBN1 FBXW11 FEM1B FERMT2 FGF2 FGFR1 FHL1 FKBP15 FKBP1A FLI1 FLRT2 FN1 FNDC3A FOXJ3 FUCA1 FXR1 FZD6 G3BP1 G3BP2 GALNT2 GART GASK1B GATC GBX2 GCLM GDE1 GDI2 GFPT1 GFRA1 GGA2 GGA3 GLG1 GLIPR1 GLUD1 GLUD2 GLUL GLYR1 GM2A GMFB GNB1 GNB5 GNS GOLGA2 GOT1 GPD2 GPR137 GPR176 GRAP GRB2 GSE1 GSN GSPT1 GTF2F1 GTF2I HADHA HDGFL3 HERC4 HIP1 HIPK2 HIPK3 HMGA1 HMOX1 HNRNPC HNRNPH1 HNRNPR HPCAL1 HPS5 HS2ST1 HSF1 HSP90AA1 HSP90B1 HSPA13 HSPA9 HSPD1 HSPG2 HSPH1 ICAM1 IDH3A IDS IFI16 IFI27 IFNGR1 IGF2BP3 IGF2R IGFBP5 IKBKB IL13RA1 IL1A IL32 IL33R IL6ST ILF3 ILRUN IQGAP1 ITGA2 ITGA4 ITGA6 ITGB3 ITGB4 ITPR2 ITPR3 JAG1 KCTD20 KCTD5 KDELR1 KDM6A KIDINS220 KIF5B KITLG KLF7 KLHL7 KLHL9 KMT5A KPNA1 KPNA3 KPNA4 KPNA6 LAMA4 LAMP1 LAPTM4B LAPTM5 LARP4 LARP4B LBH LEPR LIG4 LIMS1 LIN7C LIPG LMAN1 LOXL2 LPP LRIF1 LRP12 LRP8 LRRFIP1 LSM12 LSS LTBP1 LUC7L3 LYN LYPLA1 M6PR MACF1 MACROH2A1 MAF MAGOH MAGT1 MAN1A1 MANEA MAP1B MAP1LC3B MAP2K2 MAP3K2 MAP3K7 MAP4K5 MAPK1 MAPK14 MAPKAPK2 MAPRE1 MARCKS MAT2A MAX MBNL1 MBNL2 MBTPS1 MBTPS2 MCFD2 MCL1 MCM3AP MCM4 MCTP1 MDFIC ME2 MED20 MED6 MEF2A MET METAP2 MFNG MFSD6 MGAT2 MICAL2 MLLT10 MMP1 MMP14 MOB1A MPDZ MPZL1 MT1E MT1M MT1X MTMR1 MTUS1 MYO6 MYO9B MYOF NAA15 NAA35 NAB1 NBN NBR1 NCK1 NCKAP1 NCOA3 NEDD4 NEDD9 NETO2 NF1 NFAT5 NFATC2IP NFIB NFYA NFYB NFYC NIBAN1 NID1 NMD3 NNT NOLC1 NONO NOTCH2 NPTX1 NRAS NRCAM NRP1 NRP2 NUCB1 NUDT21 NUDT4 NUMA1 NUP50 NUPR1 OGA OGT ORC5 OSBP OSBPL1A OSBPL8 OSMR PAFAH1B1 PAK2 PALLD PALM2AKAP2 PANX1 PAPOLA PAPPA PAPSS2 PARVA PCBD1 PCDHGA3 PCK2 PCYOX1 PDCD4 PDE4B PDE8A PDLIM5 PDLIM7 PDP1 PEA15 PERP PGRMC1 PHACTR2 PHTF2 PICALM PIGC PIK3CA PIP5K1A PKN2 PLAA PLAU PLD1 PLEC PLEKHB2 PLOD2 PLPBP PLPP3 PLXNA2 PNO1 POLDIP3 POLG POLR2E POLR2K PON2 POT1 PPFIA1 PPFIBP1 PPIF PPP1R12A PPP1R2 PPP4R3A PREPL PRKACB PRKAR1A PRKCH PRKCI PRKDC PRNP PRP4K PRPF4 PRPF40A PRPF6 PSAT1 PSEN1 PSG3 PSG6 PSME4 PSPH PTBP1 PTBP3 PTGS2 PTK2 PTMS PTP4A1 PTPN11 PTPN12 PTPN14 PTPRB PTPRF PTPRO PTPRR PVR PWP1 PXN QKI QPCT RAB14 RAB1A RAB23 RAB3B RAB5A RAB5C RAB6A RABEP1 RAC2 RAD21 RAD23A RALB RANBP2 RANBP9 RAPGEF2 RASA1 RASA3 RBFOX2 RBM25 RBMS1 RC3H2 RCN2 RDX RELN RERE RGS4 RHOBTB3 RHOQ RIOK3 RIPK1 RNF115 RNF13 RNF14 RNF146 RNFT1 ROCK1 ROCK2 RPE RPRD1A RRAS2 RYBP RYK S100P SAMD9 SAR1A SAV1 SCAF11 SCAMP1 SCARB2 SCP2 SCYL2 SDHC SEC14L1 SEC23A SEC23IP SEC63 SEL1L SEL1L3 SELE SELENOT SEMA3C SENP3 SERBP1 SERINC3 SERPINB2 SERPINB9 SGPP1 SH3BGRL SH3BP4 SH3GLB2 SHC1 SIRPA SKAP2 SKIC3 SLC11A2 SLC16A1 SLC16A3 SLC1A4 SLC25A36 SLC26A2 SLC29A1 SLC30A1 SLC33A1 SLC35A2 SLC35A3 SLC35D1 SLC39A6 SLC4A7 SLC6A15 SLC6A8 SLC7A1 SLC7A11 SLC9D1 SMAD3 SMAD5 SMARCA2 SMARCC1 SMC3 SMG1 SMPD1 SNAP23 SNAPC3 SNRNP27 SNX3 SNX4 SOAT1 SOCS2 SORBS3 SOS1 SOS2 SP110 SPAG9 SPAST SPIN1 SPOCK1 SPRY2 SPSB1 SPTBN1 SPTLC1 SQLE SRGN SRP72 SRPK1 SRPRA SRRT SRSF1 SRSF10 SS18 SSB SSR1 ST6GALNAC4 STAG2 STAM2 STC2 STIP1 STS STX16 STX3 STX7 SULF1 SUSD5 SYNCRIP SYNJ1 SYNM SYPL1 SZRD1 TAB2 TAF9B TAGLN2 TANK TBL1XR1 TBX1 TCF25 TCF4 TCF7L2 TES TFAM TFDP1 TFG TFRC TGFB1 TGFB2 TGFBR2 TGOLN2 THBS1 TIA1 TJP1 TLE4 TLK1 TLR4 TM6SF1 TM9SF1 TMBIM6 TMED2 TMEFF1 TMEM230 TMEM259 TMEM260 TMEM267 TMEM41B TMOD3 TMX1 TNFRSF10B TNFRSF10C TNFRSF10D TNFRSF21 TNFSF18 TOP1 TOR1AIP1 TOX4 TP53 TPD52 TPM1 TPM4 TPP1 TPP2 TPR TRA2B TRAK1 TRAM1 TRIB2 TRIM23 TRIM27 TRIO TRRAP TSN TSPAN12 TSPAN3 TTC3 TUBGCP2 TUG1 TWF1 TWSG1 TXNIP U2AF2 UBA6 UBE2D3 UBE2G1 UBE2G2 UBE2H UBE2J1 UBE2K UBE2N UBE2W UBE3B UBE4B UBXN4 UFL1 UGCG USO1 USP1 USP10 USP34 USP46 UTP3 UTRN VAC14 VAMP3 VCAN VDAC1 VEGFA VPS26C VPS41 WAC WASHC4 WDFY3 WDR1 WIZ WNK1 WSB1 WTAP WWC2 WWTR1 XPO7 YAP1 YBX1 YBX3 YIPF5 YKT6 YWHAB YWHAE YWHAZ YY1 ZC3H15 ZEB1 ZFHX3 ZFPL1 ZFR ZFY ZKSCAN8 ZMYM6 ZMYND11 ZNF148 ZNF22 ZNF281 ZNF532 ZWILCH

Column: 41588_2022_1100_MOESM3_ESM.xlsx-Supplementary_Table_8-REACTOME_CELL_CYCLE_PROTEASOME
Genes (78): ANAPC10 ANAPC11 ANAPC4 ANAPC5 ANAPC7 ATR ATRIP CCNB1 CCNB2 CCNE1 CCNE2 CDC16 CDC20 CDC23 CDC25A CDC25C CDC26 CDC45 CDC6 CDK2 CDKN1B CHEK1 CHEK2 DBF4 HUS1 MAD2L1 MCM2 MCM3 MCM4 MCM6 MCM7 MCM8 ORC2 ORC3 ORC4 ORC5 ORC6 PSMA1 PSMA2 PSMA3 PSMA4 PSMA5 PSMA7 PSMB1 PSMB3 PSMB4 PSMB5 PSMB7 PSMB8 PSMB9 PSMC1 PSMC2 PSMC3 PSMC4 PSMC5 PSMC6 PSMD10 PSMD11 PSMD12 PSMD13 PSMD14 PSMD2 PSMD3 PSMD4 PSMD6 PSMD7 PSMD8 PSMF1 RAD1 RFC2 RFC3 RFC4 RFC5 RPA3 UBA52 UBE2C UBE2D1 UBE2E1

Column: 41588_2022_1100_MOESM3_ESM.xlsx-Supplementary_Table_8-KEGG_PROTEASOME
Genes (16): PSMA2 PSMA3 PSMA7 PSMB1 PSMB3 PSMB7 PSMC2 PSMC4 PSMD11 PSMD12 PSMD14 PSMD6 PSMD8 RPN2 UBA1 UBE2A

Column: 41588_2022_1100_MOESM3_ESM.xlsx-Supplementary_Table_8-REACTOME_MATRIX_REMODEL_REACTOME
Genes (108): ACTN1 ADAM10 ADAM15 ADAM8 ADAM9 ADAMTS2 ADAMTS9 AGRN APP ASPN BGN BMP1 BMP2 CAPNS1 CASP3 CD44 COL10A1 COL11A1 COL12A1 COL14A1 COL15A1 COL16A1 COL1A1 COL1A2 COL3A1 COL5A2 COL5A3 COL6A1 COL6A2 COL6A3 COL7A1 COL9A2 COLGALT2 CTSD CTSK DAG1 DCN DDR2 EFEMP1 EFEMP2 EMILIN1 EMILIN2 F11R FBLN5 FBN1 FMOD FURIN ICAM1 ITGA1 ITGA10 ITGA3 ITGA5 ITGA6 ITGA7 ITGAM ITGAV ITGB1 ITGB2 ITGB4 ITGB5 ITGB6 ITGB7 ITGB8 KLK7 KLKB1 LAMA1 LAMA2 LAMA3 LAMB2 LAMB3 LAMC2 LOXL1 LOXL2 LOXL4 LTBP2 LTBP3 LTBP4 LUM MFAP1 MMP1 MMP10 MMP13 MMP14 MMP19 MMP2 MMP7 NCAM1 NCSTN NID1 NID2 NTN4 P4HB PCOLCE PLEC PLOD1 PPIB PRSS2 PSEN1 SDC1 SDC2 SDC3 SPARC SPP1 TGFB3 TIMP2 TLL2 TNXB VCAM1

Column: 41588_2022_1100_MOESM3_ESM.xlsx-Supplementary_Table_8-BIOCARTA_INTEGRIN
Genes (25): ACTN1 BCAR1 BCR CAPN1 CAPNS1 CAV1 CSK FYN HRAS ITGA1 ITGB1 MAP2K1 MAPK1 MAPK3 MAPK8 PPP1R12B PXN RAF1 RAP1A RAPGEF1 ROCK1 SOS1 TLN1 VCL ZYX

Column: 41588_2022_1100_MOESM3_ESM.xlsx-Supplementary_Table_8-KEGG_COMPLEMENT_COAG
Genes (22): BDKRB1 BDKRB2 C1QA C1QC C1R C1S C3 C4BPB C5 C8G CD55 CFD CFH CFI CR2 F2R F3 F5 KLKB1 PLAT SERPINA1 TFPI

Column: 41588_2022_1100_MOESM3_ESM.xlsx-Supplementary_Table_8-BIOCARTA_COMPLEMENT
Genes (8): C1QB C1QC C1R C1S C3 C5 CFD MASP2

Column: 41588_2022_1100_MOESM3_ESM.xlsx-Supplementary_Table_8-GSEA_BILD_SRC_ACT
Genes (31): ARIH1 ASAP2 ASH1L CA12 CASP1 COL1A1 CSNK1A1 DCBLD2 DHRS1 EHMT1 EXTL2 FANCL FRMD4B GAS2L1 HEG1 INO80C ITPRID2 KDM4B LIPG LNPEP LSS MARK3 PROM2 PTHLH RRM2 SACS SERPINB2 SLC12A2 TRIM33 VPS13B YTHDC2

Column: 41588_2022_1100_MOESM3_ESM.xlsx-Supplementary_Table_8-Lee_ACT-YAP
Genes (138): ACAA1 ACOT9 ACTG2 AHNAK AJUBA ALS2 AP1M2 ARHGAP23 ARSB AVPI1 BCAS4 BCL2L1 C1orf105 C5 CAPN2 CAPN5 CAPN9 CAVIN1 CAVIN2 CCN2 CD24 CDH6 CENPA CERS2 CGN CITED2 CLTB CNN2 CNN3 CRISPLD2 CTDSPL DBN1 DGCR6 DHRS3 DKK3 DLL1 DLL3 DNAJB6 DUSP23 DYRK4 ECHDC3 EID2 ELF3 ENC1 ERBB2 FAM174B FANCA FAT1 FLNB FOXA2 GPBAR1 GSTA5 GUCA2A GUCA2B HACD1 HCFC1R1 HLA-E HYI HYOU1 IFFO1 IFI6 IGFBP6 ILK ITPR3 JUP KRT4 KRT8 KRT80 LAMA4 LAMB2 LARP6 LGALS8 LMCD1 LOXL4 LPP LRRC1 LY6E MFGE8 MS4A8 MSLN MTARC2 MUC13 MYOF NTN4 NUB1 OLFML2B OLFML3 OSBPL10 PCED1B PDXK PEPD PKP4 PLCL2 PLPP1 PPIB PPP1R15A PPP1R21 PRODH PTPRU PXDN RBMS2 RDH5 RESF1 RHBDF1 RMI2 RNF207 RNF44 S100A10 S100A4 S100A6 SEMA3B SLC1A7 SLC44A3 SLC66A3 SLC8B1 SOCS3 SORT1 SRPK2 SRPX TAGLN TAX1BP3 TBC1D2 TCEA2 TK1 TMEM139 TNFRSF12A TRIP6 TSC22D3 TSPAN4 VAMP5 VASN VIPR1 VPS37D VSTM2L ZBTB4 ZMIZ1 ZNF185 ZNF503

Column: 41588_2022_1100_MOESM3_ESM.xlsx-Supplementary_Table_8-Lee_IACT-YAP
Genes (37): AMD1 ANXA10 BLMH BZW1 CBR3 CCNE1 CCT7 CIAO1 COL28A1 DCTPP1 DLX1 DNTTIP2 EZH2 FERMT3 FGF9 HBA1 MAFF NOP56 NUCLEOLIN OMA1 PAK1IP1 PCK1 PDSS1 PDX1 PHAX PIM3 RPL36 SCG2 SERPINE2 SH2B3 SLC27A2 SPATA2L SPDYE1 SSBP4 STX1A TCP1 TEAD2
